Gene lists read by software from the paper's tables and supplementary files (Rummagene). Names were converted to human gene symbols, whatever the organism studied; row order is not kept.

Genes (536): SLC35B1, KLRC2, HS3ST1, SULF1, ENGASE, GNPNAT1, SLC35B3, PIGR, SLC2A4, ABO, MGAT5B, ST3GAL4, LCT, B3GALT1, ARSK, PIGG, CLEC10A, PGAP4, PGM1, CHST14, PIGZ, B4GALT7, UGT1A7, PIGY, PIGV, GLB1, KLRC4, NEU4, PGLYRP3, LY75, GXYLT1, PIGX, CHST12, GNPDA2, DPY19L3, CHST4, LGALS14, GLA, VCAM1, GLCE, ICAM3, CTBS, SLC2A12, LARGE1, ST6GAL1, SLC2A10, FUT5, COLEC11, CHST8, GM2A, CLEC2B, B4GALNT3, LGALS7, SLC35D1, SIGLEC7, HYOU1, HK3, SLC2A1, SLC35B4, GCNT3, UGT2A3, TPST1, DPY19L2, ALG2, RPN2, LGALS3, FUCA2, LGALS8, LARGE2, FKRP, PIGA, GBA3, CLEC1A, CLEC7A, MANEA, GALNT2, UGT1A1, GPLD1, UGT2B10, PIGL, CLEC12A, NDST2, ALG5, TMTC4, LFNG, GALT, ACAN, SLC35D2, GALNT14, KLRB1, B3GALNT1, NAGLU, UGT2B15, GPAA1, GBA2, M6PR, ALG14, LAYN, DHDDS, GAL3ST3, CSGALNACT2, CD209, B3GALNT2, B4GALT6, KLRD1, AMDHD2, OS9, CANX, MAN1A1, AGA, CLEC4M, LMAN1L, L1CAM, PIGW, CHST3, MAN2A1, UGT2A1, GAL3ST1, HYAL2, TMTC3, B3GNT5, HS2ST1, COLGALT1, B4GALT5, SLC35A3, FCN1, A4GALT, NAGK, B3GALT5, MGAT4C, CLEC12B, MGAT2, SIGLEC11, SIGLEC8, MAN2B1, B3GALT2, SLC35A1, MPI, MGAT5, PIGQ, MAN1A2, GALNT17, IDUA, CLEC6A, HS3ST3B1, ALG9, GALNS, UGT1A6, MGAT4B, ST6GALNAC4, MGAT1, XXYLT1, CHSY3, G6PC1, ST8SIA2, UGCG, COG7, COLEC10, POMT1, HYAL3, MANEAL, HSP90B1, XYLT1, GALNT10, UGT3A1, KLRG1, NEU1, LMAN1, POGLUT3, XYLT2, HYAL4, CLEC4F, MPDU1, LMAN2, MAN2C1, KLRC1, PLOD3, FUT2, CHST2, EDEM3, DAD1, TMTC1, PIGF, CSGALNACT1, GNS, DDOST, COG2, DSEL, POMGNT1, PMM2, PAPSS1, HS3ST3A1, CALR, LGALS2, SLC2A8, UXS1, KLRG2, SELP, MOGS, VCAN, UGGT2, UGT2B28, B3GAT2, EXTL3, ALG11, UGGT1, NCAN, PXYLP1, PIGM, PIGU, CLEC2L, GALC, MANBAL, ALG6, CLEC9A, HS3ST2, SIGLEC5, FKTN, EXTL1, COLEC12, TMTC2, LGALSL, B4GALNT2, ALG1, B4GALT3, CHST1, ARSG, CHST5, CEMIP2, ITLN1, CLEC4A, DPM1, HK1, NEU3, COG1, SEL1L, GALNT9, FBXO44, GALNT4, CHPF, SLC2A3, FCN3, PGM3, GAL3ST4, GBA1, POMT2, MAN1B1, LGALS4, GALK2, ALG10B, ITLN2, FUCA1, CHODL, HS6ST3, PGGHG, CHPF2, POFUT4, CD207, GFUS, CHST7, POFUT1, ALG13, MRC2, CLEC11A, ATRNL1, MAN2B2, HPSE2, PMM1, ST3GAL2, SIGLEC1, B3GLCT, RPN1, MGAT4A, ALG10, COG8, ST6GALNAC6, ST8SIA4, A3GALT2, LGALS12, RFNG, GPI, PGAP1, DPY19L4, GALK1, ST8SIA1, KLRF1, SELL, UGT1A5, ICAM1, ST6GAL2, POMGNT2, DPM2, FAM20B, SIGLEC16, CD72, SIGLEC9, STT3A, UGT2B11, ASGR2, NDST4, PIGH, MPPE1, GBGT1, LGALS1, ST6GALNAC1, B4GALNT4, GFPT1, CLEC2A, SLC2A5, GANC, GNE, PGLYRP4, CD33, SIGLEC14, RENBP, HSPA5, RXYLT1, HEXA, CALR3, GCNT4, GLB1L, MAG, PIGT, GMPPB, COG4, FUT4, B4GALNT1, SIGLEC12, C1GALT1C1, PIGC, ALG12, GALE, PRKCSH, MAN2A2, FCSK, UGT2A2, C1GALT1, ST6GALNAC2, DNAJB11, COG5, FPGT, ARSB, SIGLEC10, DPM3, ERLEC1, ST3GAL3, PGM2, GAA, MAN1C1, KLRK1, GALNT18, B4GALT4, GALNT7, GXYLT2, ST8SIA3, ST3GAL5, B3GALT6, DSE, COLGALT2, UGDH, CHST15, GAL3ST2, CLEC3B, BCAN, B3GNT3, GMDS, OLR1, SLC35B2, GALNT15, GALNT12, PIGP, HGSNAT, EXTL2, CHSY1, FBXO6, B3GNT7, CLEC2D, CLEC4E, GALNT8, HS6ST1, PIGB, TPST2, SPAM1, CRPPA, B4GALT1, HPSE, PLOD1, GMPPA, CLGN, MGAT3, RFT1, GCNT2, SGSH, NEU2, CHST11, CHST10, DNAJC10, QTGAL, CHST9, POGLUT1, NDST1, ST6GALNAC3, ST3GAL6, OGA, B3GAT3, SLC35C1, CHST13, ST8SIA5, GUSB, B3GNT4, ST8SIA6, ALG1L2, FUT9, FBXO27, POFUT3, MANBA, POGLUT2, UGT1A8, UGP2, GCNT1, UGT2B4, MFNG, GCK, FUT1, EOGT, GNPTAB, NAGPA, SIAE, HEXD, DPY19L1, HS3ST4, CD69, HK2, UAP1, EDEM1, PIGS, NDST3, GALNT13, KLRC3, PIGK, CLEC14A, B3GAT1, CLEC1B, UGT1A4, IGF2R, UGT8, SLC33A1, UGT3A2, PGLYRP2, OGT, FUT3, POFUT2, NANS, MBL2, ST6GALNAC5, SULF2, CLEC5A, HAS3, CLEC4G, CLEC4C, GALNT16, SIGLEC6, SLC35A2, B3GNT8, ICAM2, UST, CD22, HS3ST5, ASGR1, PGLYRP1, PAPSS2, GNPTG, UGT1A9, UGT1A10, FUT7, CLEC16A, UGT2B7, ALG8, HYAL1, B3GNT6, HS6ST2, HAS2, COG6, GALNT11, LMAN2L, POMK, B3GALT4, SIGLEC15, DOLPP1, CHST6, CASD1, HAS1, CLEC4D, B4GAT1, CLEC3A, UGT1A3, EXT1, GFPT2, MRC1, SELE, GALNTL5, ALG3, GGTA1, LGALS13, UGT2B17, EXT2, GALNT5, PIGN, COG3, ST3GAL1, FCN2, B3GNT2, HEXB, PLOD2, GALNT6, STT3B, B4GALT2, PECAM1, ATRN, HS3ST6, GCNT7, FUT8, NAGA, FUT6, LGALS9, GALNT1, A4GNT, CMAS, GNPDA1, SLC2A2, DPAGT1, IDS, EDEM2, GALNT3, PIGO, GANAB
Column: 41467_2025_66540_MOESM3_ESM.xlsx-Sheet1-Name

Genes (524): LMAN1, GANAB, CHPF2, PIGL, UGT2B11, B4GALNT4, PIGC, FUT1, POGLUT2, GUSB, ATRNL1, FUT6, B4GALT5, GNPTAB, GALNT6, UGT2B4, RPN1, ITLN1, UGT2B28, B3GNT6, COG1, ALG8, HYAL2, SLC33A1, ASGR2, GALNT13, EXT2, SLC2A4, ST3GAL3, TMTC1, UGP2, RFT1, CLEC3A, SEL1L, GALNTL6, B3GALNT2, B3GALT5, LGALS9, UXS1, ST3GAL2, DSE, FUCA2, FKTN, ST6GAL2, DOLPP1, GALNT11, MOGS, POFUT1, GMDS, UGT2A1, LGALS3, POFUT4, EOGT, CD33, PIGR, HYAL1, UGT2B15, UGT2B10, TPST2, POFUT3, CHODL, CLEC4A, RXYLT1, GCNT3, MRC2, CHST5, CLEC4C, ALG12, SIGLEC16, ARSG, ST6GAL1, GPI, FUT5, ST3GAL6, NAGPA, HS3ST2, FCN1, KLRG2, HYOU1, M6PR, HK2, HS3ST5, B4GALT3, HS3ST1, HS3ST6, ENGASE, B4GALT1, HPSE, GALNT3, UGT1A3, B4GALNT2, CHST8, B3GNT8, STT3A, BCAN, SIGLEC12, SLC35A2, RENBP, CLEC2B, SLC35D1, SLC2A10, ALG2, B4GALT7, A3GALT2, UGDH, FUT9, ST6GALNAC2, LARGE2, SPAM1, MPI, CD72, TMTC4, CLEC4M, GALNT14, NDST4, MAN2A2, FBXO27, GXYLT1, MANBA, GNS, CEMIP2, COLGALT2, PAPSS1, HS6ST2, CLEC9A, A4GALT, MAN1A2, UGT8, GFPT1, EXTL1, DPAGT1, MAG, PIGK, CLEC2D, B3GALT6, ST8SIA2, POGLUT1, HAS2, SULF2, PIGM, GBA2, ST6GALNAC3, SLC35B1, DDOST, COLGALT1, SLC2A1, GALC, GGTA1, FUT8, DPY19L1, MAN2B2, GALNS, DHDDS, PIGO, STT3B, CLEC1B, IDUA, SLC2A3, KLRB1, ST6GALNAC6, ST6GALNAC4, CSGALNACT1, GANC, TMTC3, LAYN, GNPDA1, PIGQ, C1GALT1, OLR1, AMDHD2, KLRK1, SIGLEC14, VCAN, SIGLEC11, UGT1A10, COG8, DPY19L4, ACAN, G6PC1, QTGAL, SLC2A8, CHST2, PGM2, IDS, HS2ST1, CLEC14A, FAM20B, GALT, ICAM3, NANS, B4GAT1, HAS1, KLRG1, HYAL4, GCNT4, UGT1A4, CLEC16A, GALNT9, B4GALNT1, GLB1, CLGN, MAN2B1, SLC35B4, CALR, PIGZ, PLOD1, MPDU1, HS6ST1, CLEC6A, KLRC3, CLEC10A, CD209, FUT3, PIGT, MAN2A1, A4GNT, FBXO6, COG4, PGLYRP3, ALG9, UGT1A8, GNE, CD207, PIGF, ALG1, DPM1, DNAJB11, PGM1, CLEC4D, GMPPA, LGALS1, ATRN, GALK2, ALG6, ASGR1, MAN1C1, ALG10, MAN2C1, COLEC11, B3GNT7, CHST3, SLC35B3, LGALS2, OGT, B3GNT3, ITLN2, UGT3A2, HSP90B1, PAPSS2, CLEC4G, ST8SIA3, ERLEC1, GALNT12, LMAN2L, ALG10B, GALNT4, ALG5, POMGNT2, TPST1, MGAT4B, CHST4, GALNT10, XXYLT1, CTBS, UGCG, EDEM3, PIGH, UGT2B7, SIGLEC9, GLB1L, FUCA1, POFUT2, CLEC4E, HAS3, CLEC2L, B4GALT4, ARSB, B3GNT2, ST6GALNAC1, CASD1, PMM1, COG7, GBGT1, ST3GAL5, B3GLCT, MAN1A1, B3GALT2, FUT7, CHST10, COG3, PLOD2, CHST14, PIGS, PIGN, GNPDA2, EXTL3, EXT1, PIGB, SIGLEC6, SIAE, SLC2A2, EDEM1, MGAT4A, UGGT1, GAL3ST1, LARGE1, VCAM1, MGAT5B, DNAJC10, HEXB, FCN2, CHST15, UGT1A6, ST8SIA6, CLEC11A, GALNT15, UGT1A9, ALG3, PGAP1, KLRC2, MRC1, MGAT1, CLEC2A, NDST2, HPSE2, MANEAL, UGGT2, GALNT7, B3GAT2, SELE, ST3GAL1, KLRF1, ST8SIA1, B3GALT1, CHST13, B4GALNT3, CLEC7A, KLRC4, CHSY1, SLC35C1, CMAS, GCNT2, CLEC5A, PGM3, CHST7, ICAM1, GALNT18, CD22, COLEC12, DPM3, GBA3, FKRP, SELL, GNPNAT1, SULF1, UGT1A1, HEXD, HS3ST3A1, C1GALT1C1, LGALS7, GALNT16, KLRD1, HGSNAT, LGALS8, PGGHG, MGAT5, PIGX, UGT1A5, ALG13, SELP, CANX, GCNT7, SLC35B2, L1CAM, PGLYRP2, COG5, NAGA, B3GAT3, PIGP, LMAN2, UST, ARSK, POMK, XYLT1, GM2A, MFNG, MANEA, GLCE, LGALSL, XYLT2, HS3ST4, CLEC12B, AGA, CLEC12A, PIGY, LCT, GPAA1, SIGLEC7, GFPT2, LMAN1L, CHST12, CLEC1A, CLEC3B, PIGW, LGALS12, UGT2A3, GAA, CD69, CHST11, CHST1, EDEM2, TMTC2, GAL3ST4, FCSK, UGT2B17, NCAN, SIGLEC8, OS9, GALNT17, PGAP4, LGALS13, B3GNT4, CLEC4F, DPY19L2, ALG14, FUT4, GCNT1, CSGALNACT2, PGLYRP1, ST8SIA4, SLC35D2, POGLUT3, B4GALT6, EXTL2, SLC35A1, B3GALT4, HK3, PIGG, KLRC1, SLC2A5, B3GNT5, GALK1, GBA1, HS6ST3, MGAT2, CHPF, NAGLU, GALNTL5, GALE, ALG11, PECAM1, PIGV, COLEC10, GNPTG, SLC35A3, SIGLEC15, NEU2, GALNT5, LY75, NAGK, ST6GALNAC5, CALR3, SLC2A12, PGLYRP4, DSEL, FUT2, RPN2, HS3ST3B1, OGA, FBXO44, MBL2, POMT1, DAD1, SGSH, GAL3ST2, ABO, CHSY3, SIGLEC1, MANBAL, NDST1, MGAT4C, RFNG, MGAT3, POMGNT1, HEXA, PMM2, GLA, GALNT2, LGALS14, CHST6, GPLD1, GALNT1, HYAL3, GAL3ST3, ST8SIA5, UGT1A7, B3GALNT1, MAN1B1, NEU1, COG2, ICAM2, NEU3, POMT2, SIGLEC10, PRKCSH, UGT3A1, COG6, B4GALT2, NEU4, B3GAT1, PIGU, FCN3, GFUS, CHST9, GALNT8, LGALS4, UGT2A2, ST3GAL4, PIGA, PXYLP1, HSPA5, DPM2, LFNG, NDST3
Column: 41467_2025_66540_MOESM3_ESM.xlsx-Sheet1-Ensembl_ID

Genes (8): SIGLEC9, SIGLEC7, SIGLEC12, SIGLEC10, SIGLEC5, CD33, SIGLEC6, SIGLEC8
Column: 41467_2025_66540_MOESM6_ESM.xlsx-Figure_1b-Figure_1b

Genes (18): ST8SIA4, MAN2B1, NEU3, GALNT10, HEXB, PIGH, NEU1, GALNT6, FBXO44, MGAT5B, B4GALNT1, NANP, ALG14, GAA, MAN2A2, ST6GALNAC6, MGAT3, CHST15
Column: 41467_2025_66540_MOESM6_ESM.xlsx-Figure_3b-Unnamed_1

Genes (22): RPN2, EDEM3, MGAT2, OGT, B3GALT2, RPN1, MAN2A1, CALR, MGAT1, SLC33A1, MPI, MGAT4A, GANAB, LMAN1, CANX, ST8SIA1, HGSNAT, ST6GAL1, LY75, STT3A, CHST11, GCNT4
Column: 41467_2025_66540_MOESM6_ESM.xlsx-Figure_3c-Unnamed_1

Genes (10): CHST15, PIGH, ST3GAL1, GALNT6, ALG14, GALNT10, MAN2A2, MAN2B1, ST6GAL1, ST3GAL5
Column: 41467_2025_66540_MOESM6_ESM.xlsx-Figure_3f-Figure_3f

Genes (59): NFKBIZ, NRROS, FOSL2, MAP7D2, NFKB2, MAP3K8, MAP3K12, TSC2, FCAMR, SLAMF8, MAP1LC3A, SLAMF9, CCL5, NLRP3, AKT3, IL1R2, CCL19, PTGS2, IRAK2, CCL3, NFKBIA, IL21R, CCR7, MAP3K15, CCL20, CD48, IL17C, CCL23, MAP2K1, CCL13, CCL22, MAPK7, CCL8, INPP5D, IL36G, CCL24, NFKBIL1, PTPN11, MARCO, PTPN7, TOLLIP, PPP6C, EGR1, MAPKAPK2, PTPN6, IL1R1, SIRPA, STAT4, PIK3CB, MAP3K13, PFKFB3, PFKFB4, CCL17, IL36A, STAT3, NFKB1, MAFB, CD300E, CCL28
Column: 41467_2025_66540_MOESM6_ESM.xlsx-Figure_7f-Figure_7f

Genes (20): ST6GAL2, ST8SIA1, ST6GALNAC2, ST8SIA6, ST3GAL1, ST3GAL6, ST6GAL1, ST6GALNAC4, ST3GAL4, ST3GAL3, ST6GALNAC5, ST6GALNAC6, ST8SIA5, ST8SIA3, ST6GALNAC1, ST6GALNAC3, ST3GAL5, ST8SIA2, ST3GAL2, ST8SIA4
Column: 41467_2025_66540_MOESM6_ESM.xlsx-Supplementary_Figure_2-Supplementary_Figure_2

Paper: PMC12764780
